Paper: PMC5774586
Source: Rummagene, which extracts columns of genes from supplementary tables. Genes are given as human symbols even where the study used another organism, and not in the table's order.

Column: v1.xml-Table_1-Unnamed_0
Genes (5): ESR1, FOXA1, GATA3, NFIB, YBX1
